Source: Rummagene, which extracts columns of genes from supplementary tables. Genes are given as human symbols even where the study used another organism, and not in the table's order.

Genes (24): COBL, RPGRIP1, SPACDR, SSX3, ERICH2, IGF1, PXDNL, SPATA18, POTEI, PSORS1C1, TUBA3C, SPACA3, PCP2, ARMC12, EQTN, DPEP1, ELSPBP1, GARIN1B, SPANXC, SPATA12, AREG, ITGA1, FILIP1, ACR
Column: media-1.pdf-0-ZPBP

Genes (20): GOLGA8S, CCNA1, PCSK2, GLIPR1L1, COX7B2, KCNN3, SPANXC, NRGN, CBY2, DYDC1, BCL2L14, APLNR, IGF2BP2, NPIPB6, FAM209B, TEX22, PDCL2, C12orf60, TMEM225, C14orf39
Column: media-1.pdf-0-TUBA3E

Genes (285): B2M, CEP112, SFRP1, KIF15, NDRG3, MORN2, HLA-A, NPIPB4, BZW1, GADD45G, LYLDT1, CTSV, LDHC, SPA17, HSPA4L, SCRG1, DNAJC15, FHL1, CPVL, TFF3, PHF7, CDKN1C, UBE2N, TCEAL6, DNAJA4, ROPN1L, DKKL1, HSPH1, HLA-E, TSSK3, GTF3A, CARHSP1, IFI6, YBX2, CIB1, RHOB, CIMIP6, EPB41L3, HSPB1, RNASE1, PDCD5, ATP1B3, CCDC136, TIMP1, INHBB, HSPA5, BEX1, TTC39A, C20orf144, TMEM31, LHX6, AKIRIN1, PROCA1, APOC1, USP2, ACOT7, ACE, WDR64, PSORS1C1, SPARC, FOSB, YBX3, RPGRIP1, PGAM2, FAM209B, DEFB119, HPCA, ODC1, HLA-DRB5, ARL4A, MAEL, YBX1, PPM1J, SPATA6, TEX22, RNF141, UAP1, PDCL2, CHPF, SPACA3, AKAP3, GGH, CYB5R2, RBP7, C11orf71, COX8C, ALKBH7, KTN1, ASAP1, NRIP3, CIMIP2A, BBLN, DDX20, LYPLA1, PFDN2, EGR4, TCP11, SPATA18, CD37, DCUN1D1, TSKS, PSMF1, AKAP19, HSPA8, ZC3H11D, CYP11A1, CYP17A1, BCL2L14, SOD1, PSMG1, FNDC4, DPY19L2, SMKR1, PABPC4, FAM229B, PABPC3, MCM3, GARIN1B, HLA-C, SUSD3, INHA, TUBB4B, PPM1G, CETN1, PIK3R3, SSX2IP, AMZ2, CDKN3, MGST2, CCDC80, OAZ3, TTC29, FAM229A, FUZ, MIS18BP1, RPL26L1, CLDN11, OXCT2, TGFBR3, ZFP36, NFKBIB, CREM, PCP2, IQGAP2, SPMIP8, FBXW7, MLF1, UBLCP1, SPATS2L, BAG6, CNN1, ZNF331, PLAC8L1, CRISP2, FAM81B, BSG, PHOSPHO1, PODXL2, GTSF1, BCAM, SPATA4, TUBG1, SPATA24, FABP5, SH3RF2, SPATA17, ACRBP, STK32C, SPATA12, TMEM247, CITED2, CCDC169, LAMTOR5, SAMD4A, SRRT, ADAD1, OTUB2, RAD51C, NAA20, XRCC6, JUNB, UBE2T, MT-ND1, PRH1, CMTM2, CLXN, FAM8A1, ERICH2, TOMM34, S100A8, COX7A2L, PRSS23, JUN, GLUL, IZUMO4, TSACC, SPAG17, CTNNA2, CKS2, C16orf95, MORN5, POLR2J, SPMIP5, PSMD1, MGP, IQCE, CENPU, ZC3H14, MOV10L1, MRPS23, PTRHD1, TESC, TRIM36, F3, EPCAM, ZBBX, CBY2, SYNE2, CDCA7L, RNF138, CXCL16, TMEM191C, SERPINF1, SURF2, GTF2A2, ODF2, LCP1, DNAJC5B, RCN2, NOSTRIN, DNAAF3, SPATA33, TBX1, FIP1L1, RAB3IP, SPMIP6, TMSB10, UTRN, PPP1R7, CBX3, SLC25A33, CHD5, YPEL1, CAPN3, LYAR, DES, KIF2C, ACAP1, HDAC2, ARMC12, FSCN3, WASF1, PPP1R36, IFITM2, CLPB, LEMD1, HSPA4, KLF4, MYL9, EPPIN, NPIPB6, PFN3, DYNLRB2, TCP10L, CABYR, DPCD, NPIPB7, MT-ND3, MAPT, GARIN5A, TUBA1B, TRABD2A, SERP2, PRRX1, PLEKHO1, SYCE3, CALCOCO2, FATE1, SPACDR, SPANXC, TINAGL1, ALKBH5, SETD9, ALDH1A1, SMC3
Column: media-2.xlsx-Table_S1-Gene

Genes (429): DCUN1D1, NPIPB7, SCD, DRG1, MGMT, DNAJB6, ODF2, INSL3, MORN5, COTL1, TMSB10, ALKBH5, TAF9, THYN1, PIK3R3, DDX20, RAB3IP, INCA1, CHPT1, PTCH1, CHPF, TRAP1, CRIP1, ZNF846, ZFP36, ENHO, NASP, MDK, LYPD6, ACRBP, ALKBH7, PSMD2, FIP1L1, HLA-B, SPATA33, SERPINA5, ADRM1, SRM, RHOB, CITED2, KIF2C, PLAC9, DUSP1, TSACC, VCAN, IGFBP4, SPARC, BNC1, BIN1, TFF3, SIGIRR, BCL2L14, NES, FAM81B, ACE, BEX1, NFKBIA, CRISP2, HMGB2, HLA-A, CKS2, TSKS, C15orf61, PODXL2, CLDN11, ZMYND10, C11orf96, REEP1, GADD45G, SERPINF1, INHA, DYNC2I2, SPAG17, B2M, SPATA22, ALDH1A1, KTN1, CALD1, CCDC110, RRAD, FLT1, IGFBP2, AGBL5, APOE, CALB2, STAR, LCA5L, C1R, SPANXC, NOSTRIN, PHYHIPL, SRRT, SECISBP2, SMKR1, GKAP1, AQP5, MFSD2A, SPA17, IFI6, KATNA1, TIMP1, TMSB4X, SPATA17, TM4SF18, EPB41L3, CD37, CLDN12, HSPA4L, TUBB4B, FOSB, EGR2, SPATA4, CMTM2, AP1S2, PPM1G, HES1, AKR1B1, PRPH, INHBB, RAC3, FSTL3, ANKRD7, STRN4, CLPB, HSPB1, SFR1, PMAIP1, ATP6V1E2, RPN2, UBE2S, CCL14, RBP1, PFDN2, APOC1, RPS5, KPNA2, HSPH1, TCF4, GTF2A2, RABIF, ZC3H11D, KIF21A, TRIM36, BRAP, STOM, PDCD5, RPS2, CD14, CXCL16, METTL5, CDC34, DNALI1, RNF32, PDIA4, FHL2, RNF138, CLU, IFITM2, IL32, SPINK2, PTOV1, SPATA18, EEF2, LMCD1, SPATA6, LMO4, OAZ3, DAW1, IQCE, PCYT2, XRCC6, AKIRIN1, PSMF1, G2E3, PSMB8, PHF7, CDH19, SCML1, AKAP12, RPSA, WASF1, FAM229A, RAN, GPX4, STMN1, TTC39A, KDM5B, PPM1J, WDR45B, TTC29, HSPA5, SGK1, SPACA3, WNT3, CDKN1C, FUZ, ROPN1L, CDH2, DKKL1, FSCN3, TM7SF2, ID3, PFN3, C3, KLF2, UTRN, H2AZ1, MLLT10, CCDC136, ARMC12, IER2, MAP7D3, PSORS1C1, SETD9, TSSK3, DNAAF3, ARL4A, CRISPLD2, LIFR, COX8C, SUSD3, TMEM191C, ZNF428, ZBBX, ACAP1, TXNIP, TCP11, NEFM, CFAP91, SYNE2, LRRCC1, MLF1, CD9, CENPU, LCP1, C1QBP, GPR137, CDKN3, TSPAN7, MYL9, EGR1, CNTN4, BTG2, BCAM, SPARCL1, NAA20, MAPT, LRRIQ1, SSX2IP, MIA, ANAPC15, PRH1, DCN, MCM3, FHL1, MT2A, C11orf71, HMMR, CBX3, CDH5, NENF, USP44, SYCP1, DMRT1, BAG6, FATE1, HSPA1B, RAC2, YBX2, JUNB, SOX9, NFKBIB, LHX6, CTNNA2, PPP1R36, DPY19L2, PSMG2, IRF2BPL, CETN1, PABPC1, AMH, DERL3, TCEAL5, FANK1, SYPL1, GSTA1, DLK1, TEX22, PRSS21, C20orf144, DUSP4, CABYR, SMARCB1, CTSV, TBX1, C12orf75, FABP5, MBNL3, HSPA8, PDCL2, TINAGL1, SKAP2, PROCA1, ASAP1, PRSS23, OXCT2, INSR, CPVL, LYLDT1, DMRTB1, SMS, IFI16, CCDC158, IGFBP7, GTSF1, GARIN5A, FAM229B, CBY2, COX7A2L, DBI, SCN9A, PTRHD1, FOS, HCST, TMEM31, PSMD14, RBMXL2, ADM5, CCDC106, USP2, MT-ND3, TSGA10, SLC25A33, CCDC63, PPP1R1C, IFITM3, INO80C, USP11, UBE2N, MYL6B, SH3RF2, ARPC1B, RDX, SOD2, SAMD4A, PGAM2, H4C3, BSG, EPCAM, TUBA1B, TPD52L1, EPHX1, BZW1, HSPA1A, IZUMO4, JUN, SPATA12, SFRP1, DNAJC5B, CIMIP2A, MEAF6, PRPS2, KRT18, FNDC4, GARIN1B, SPATA24, MORN2, SRSF12, NTRK3, AMZ2, CARHSP1, RPL26L1, CEP112, ATP1B3, BRD7, RANBP1, CYB5R2, SQLE, MYG1, VIM, HLA-C, OVOL1, H2AJ, UBA2, MOV10L1, TRMT6, UROS, EGR3, SPMIP6, FLNA, PPP1R7, SOX4, OTUB2, DPCD, MNS1, NRIP3, LEMD1, CCDC80, AKAP19, WT1, YBX1, PHOSPHO1, RAP1GDS1, C22orf23, SPMIP8, BRDT, MRPL34, METRN, COL1A2, SURF2, CITED1, PLEKHO1, MT-ND1, YPEL1, SCRG1, DNAJA4, MX1, MGST2, POLR2J, BBLN, SPINT2, CRIP2, HSP90AA1, TCP10L, SLC7A5, PCP2, ADAD1, CCDC169, TRAPPC2L
Column: media-3.xlsx-Table_S2-Gene

Genes (156): SEC23IP, SEC16B, WWP2, TRPC6, HLA-A, BRD8, CADM1, BRWD1, NDN, SKOR2, GPR45, SLIT3, PROK2, SMARCAD1, DLK1, ASCC3, ACAD11, HESX1, NUCKS1, SIRT3, ALOX15B, FRS3, BYSL, RORA, MKRN3, CTBP2, PEX2, NPHP3, COG4, EIF4G1, STXBP4, LIN28B, PLCL1, TYW3, UBA7, SCRIB, MAGEL2, RETN, MCHR2, LEPR, KISS1, TCF7, TEX29, SATB2, AMH, CHD7, ESR1, IRX3, VDR, IL20RB, PHF21A, KLHDC8B, TAC3, TRMT11, SOX2, GPRC5B, KISS1R, FGFR1, RBM6, BDNF, RMI1, BCDIN3D, CSMD1, CA10, TRA2B, SOX10, ZNF483, FGF8, GHR, NEGR1, NPTXR, DLGAP1, CBX7, ZBTB35, GNRH1, OLFM2, IGF2BP2, TENM2, PTPRF, WDR6, CADPS2, TBX6, BCL11A, GALNT10, NSMF, NTRK2, DET1, CRTC1, INHBA, PTPRK, CENPW, TMEM108, PARP10, WDR11, HTR1F, TMEM245, BMAL1, WSCD1, LGR4, THRB, TMEM38B, GAB2, PCSK2, KLF12, SEMA3A, HCRTR2, KCTD13, RAB29, TMEM18, KDM3B, PGR, STARD4, WDR25, RDH8, TACR3, BEGAIN, MRTFB, EEFSEC, PCSK1, HS6ST1, MAP2K5, LEKR1, KCNK9, JADE2, ADARB2, VGLL3, TRIM66, NFAT5, IGSF11, SACK1B, RXRG, DPYD, EVI5L, GTF2I, SIM1, KDM4C, KDM4A, ZNF654, NR4A2, ETV5, CCNL1, FTO, NR5A2, LRP1B, PCDH7, NR0B1, BEND6, COG6, TNNI3K, FUT8, PTPRD, GNPDA2, CCDC85A, THRSP, DST, NCOA7
Column: media-4.xlsx-Sheet1-Myoid_1_2

Genes (165): AMH, CBX7, KLF12, MRTFB, NR4A2, NUCKS1, KISS1R, RAB29, CA10, ZNF654, ALOX15B, FUT8, NEGR1, TRPC6, TENM2, TCF7, COG6, HTR1F, STXBP4, OLFM3, LEP, HLA-A, KCTD13, IRX3, EVI5L, FTO, SATB2, TNNI3K, ACAD11, GNRHR, LIN28B, MKRN3, RDH8, BMAL1, TACR3, VDR, KDM3B, SACK1B, PLCL1, ZNF483, NPHP3, PTPRD, TMEM245, INHBA, ETV5, CRTC1, KCNK9, GPR45, NFAT5, JADE2, TMEM38B, GHR, NPTXR, THRSP, SCRIB, NDN, TRMT11, NTRK2, BCDIN3D, TMEM18, RORA, ASCC3, DLK1, KISS1, UBA7, WDR11, MCHR2, RETN, SIX6, SEMA3A, DPYD, MAP2K5, PCSK1, CCNL1, CSMD1, SEC23IP, NSMF, PRDM13, FRS3, TBX6, BRD8, PEX2, OR2K2, PTPRF, EEFSEC, BDNF, LGR4, KLHDC8B, WSCD1, GALNT10, ADARB2, NR5A2, GAB2, FGF8, PARP10, TRA2B, ZBTB35, CADPS2, SIM1, KDM4A, VGLL3, STARD4, TEX29, GNRH1, SIRT3, IGSF11, SKOR2, TRIM66, COG4, CCDC85A, TAC3, LEPR, CADM1, BCL11A, PTH, EIF4G1, PROK2, WDR25, PHF21A, SEC16B, SOX10, DST, GNPDA2, WDR6, WWP2, NR0B1, OLFM2, TYW3, CENPW, BEND6, HCRTR2, LRP1B, BRWD1, GTF2I, RXRG, DET1, THRB, CHD7, ESR1, IMPG1, GPRC5B, IL20RB, BSX, CTBP2, HESX1, NCOA7, RMI1, PCDH7, FGFR1, RBM6, MAGEL2, SMARCAD1, DLGAP1, BEGAIN, LEKR1, PTPRK, SLIT3, PCSK2, PGR, TMEM108, HS6ST1, KDM4C, SOX2, BYSL, IGF2BP2
Column: media-4.xlsx-Sheet1-Sertoli_1_2_4_5_6

Genes (160): NCOA7, TEX29, PGR, EEFSEC, BCDIN3D, ADARB2, SIM1, IL20RB, SEMA3A, MRTFB, BRWD1, LEP, CADM1, ZNF654, CTBP2, MAP2K5, GPR45, TRIM66, HESX1, SEC16B, COG6, MKRN3, GNRHR, CCDC85A, IMPG1, TMEM108, DPYD, FGF8, LGR4, PCDH7, LEPR, TRA2B, WDR11, KCNK9, CENPW, PTPRK, TMEM245, GNPDA2, BDNF, KISS1, SEC23IP, PHF21A, TNNI3K, RETN, ESR1, HCRTR2, NR5A2, FGFR1, TCF7, KISS1R, PTPRD, NR4A2, NFAT5, TRPC6, RXRG, EIF4G1, ALOX15B, SCRIB, BEGAIN, WDR6, LRP1B, SATB2, CCNL1, DLK1, PROK2, GHR, PEX2, WDR25, DLGAP1, RMI1, VGLL3, OLFM2, NDN, CADPS2, IGSF11, MAGEL2, KLF12, NEGR1, JADE2, TENM2, PARP10, GNRH1, WWP2, SMARCAD1, STXBP4, BRD8, SKOR2, KDM4A, INHBA, VDR, SIRT3, THRSP, KCTD13, CSMD1, STARD4, CHD7, LEKR1, CBX7, ETV5, KLHDC8B, NSMF, HLA-A, BYSL, LIN28B, SOX10, PRDM13, WSCD1, COG4, PLCL1, NUCKS1, PTPRF, IGF2BP2, RAB29, KDM4C, ZBTB35, ACAD11, TMEM18, MCHR2, TBX6, FUT8, PCSK2, HTR1F, NR0B1, SOX2, HS6ST1, RORA, SIX6, TMEM38B, CA10, TAC3, FRS3, BCL11A, IRX3, GPRC5B, TRMT11, EVI5L, DET1, SLIT3, RBM6, TYW3, BMAL1, SACK1B, PCSK1, KDM3B, FTO, ZNF483, DST, AMH, ASCC3, GTF2I, NPHP3, UBA7, GALNT10, CRTC1, BEND6, THRB, NPTXR, GAB2, NTRK2, RDH8
Column: media-4.xlsx-Sheet1-Leydig_1_2

Genes (152): ACAD11, STXBP4, WDR11, DET1, NR5A2, PEX2, CSMD1, PCDH7, NR0B1, SIX6, LEP, KISS1, HS6ST1, PCSK2, DLK1, SOX10, GTF2I, BRWD1, UBA7, DLGAP1, ZNF654, IGF2BP2, FGFR1, TMEM38B, HCRTR2, TRIM66, BCDIN3D, NCOA7, CA10, BCL11A, MAP2K5, NSMF, JADE2, GPRC5B, HESX1, BEND6, GHR, HTR1F, TNNI3K, TBX6, SACK1B, BRD8, ZBTB35, SLIT3, DST, INHBA, STARD4, COG4, GNPDA2, LRP1B, PLCL1, RDH8, TMEM245, VDR, FUT8, CTBP2, RORA, ADARB2, SEC23IP, WSCD1, PTPRF, KLHDC8B, SMARCAD1, PGR, FGF8, CADM1, LIN28B, NFAT5, THRB, ETV5, LEKR1, TMEM18, KCTD13, HLA-A, NUCKS1, FTO, EEFSEC, MRTFB, RMI1, TCF7, RETN, LGR4, KISS1R, BMAL1, NTRK2, NPTXR, GALNT10, CCDC85A, KDM3B, SIRT3, NR4A2, SEMA3A, OLFM2, KDM4C, PTPRD, TMEM108, PTPRK, AMH, PHF21A, CENPW, ALOX15B, MAGEL2, KDM4A, SATB2, BYSL, GAB2, TYW3, EVI5L, TAC3, VGLL3, ESR1, SKOR2, WDR25, PARP10, TRMT11, RBM6, MKRN3, OLFM3, SEC16B, NPHP3, GNRH1, GPR45, RAB29, NEGR1, ASCC3, CHD7, CADPS2, TEX29, WWP2, WDR6, PROK2, SCRIB, IL20RB, DPYD, TENM2, KLF12, CRTC1, SIM1, EIF4G1, CCNL1, TRA2B, BEGAIN, MCHR2, CBX7, NDN, FRS3, LEPR, IGSF11, TRPC6, GNRHR, COG6, ZNF483
Column: media-4.xlsx-Sheet1-Macrophage

Genes (161): PARP10, GALNT10, NSMF, ZNF483, CSMD1, SCRIB, CBX7, PLCL1, PROK2, NEGR1, NCOA7, BMAL1, MKRN3, NDN, TRPC6, HTR1F, RBM6, CADM1, MAP2K5, RMI1, NR4A2, SIX6, TACR3, GAB2, RETN, SACK1B, HESX1, BRD8, KCTD13, THRSP, BCL11A, VGLL3, TMEM108, BEND6, LRP1B, BCDIN3D, NR5A2, SOX10, PHF21A, BRWD1, ALOX15B, TAC3, IGSF11, SEC23IP, LIN28B, WSCD1, PTPRF, CENPW, POU1F1, TRIM66, CADPS2, CRTC1, DLK1, SMARCAD1, GNRH1, CHD7, ASCC3, DLGAP1, PEX2, RXRG, CCDC85A, ACAD11, MRTFB, PCSK2, FTO, SIRT3, STARD4, DET1, LGR4, WDR6, KISS1R, SATB2, TMEM18, INHBA, FRS3, TENM2, PCDH7, KCNK9, STXBP4, CTBP2, COG6, CA10, NUCKS1, AMH, TBX6, GNRHR, FUT8, RAB29, BDNF, PGR, DPYD, ESR1, PTPRK, SKOR2, GHR, IGF2BP2, SIM1, TEX29, BYSL, SOX2, NTRK2, GNPDA2, HS6ST1, TRA2B, GTF2I, THRB, WDR11, GPR45, KLF12, UBA7, WWP2, FGFR1, PCSK1, RDH8, ZBTB35, KDM3B, SEMA3A, NPHP3, TCF7, ETV5, KDM4C, EEFSEC, WDR25, KISS1, IL20RB, TRMT11, LEP, SEC16B, PTPRD, IMPG1, IRX3, NFAT5, EVI5L, TNNI3K, OLFM2, TMEM38B, RORA, OLFM3, LEKR1, BEGAIN, PRDM13, HLA-A, MAGEL2, ZNF654, VDR, ADARB2, LEPR, CCNL1, SLIT3, NR0B1, DST, KDM4A, JADE2, EIF4G1, HCRTR2, NPTXR, GPRC5B, TMEM245, TYW3, KLHDC8B, COG4
Column: media-4.xlsx-Sheet1-Endothelial_1_2

Genes (1956): OTUB2, MT3, NXN, TRABD2A, NPIPB6, PAGE2, LYAR, COLEC11, SAYSD1, LZTFL1, CD9, MIS18A, ADAMTS4, RBFOX3, ASF1B, ASCL2, ADM, BRCA2, CIMIP2A, FLI1, CCT6B, PLEKHA5, C16orf95, RTKN2, PDCL3, SOX4, CHPF, F13A1, PRRX1, C22orf23, PIWIL4, FAM209B, SIX1, PIWIL1, CSRP1, IFI6, OGN, YBX1, BASP1, LMCD1, ATIC, HELLS, LRRC42, SYNE1, CCNA2, NLRP7, GYG1, HES5, TCHH, CX3CL1, ZC2HC1C, SPAG6, C12orf75, FPR3, CHRDL2, HLA-DMB, WASF1, CITED1, BSG, MYCBP, FXYD5, PSMD1, TPGS2, TMSB10, TINAGL1, CRHBP, VCX3A, EDN1, GIMAP8, MPEG1, HOXC8, RCAN2, KRT19, SBNO1, C19orf18, BIN1, PSMA8, SUPT20H, EMCN, RND3, SPANXC, TUBA3D, DYDC2, SKAP2, IRF1, LAMC3, FXYD1, ACKR3, GPM6A, SUSD3, POLR2A, SUV39H2, SNAI1, CD320, DPEP1, TEX11, RASSF3, NOSTRIN, LYPD1, INPP5F, CEP112, ANHX, BARX2, SERPINE2, CARHSP1, UROS, S100A8, CAPG, CLDN11, CCDC62, POPDC3, OSCP1, DDIT4, FOXG1, CTAG2, HPGDS, DZIP3, CYGB, LRRC39, SOX7, PMP22, TFPI2, C14orf39, SPMIP5, MEIG1, TMEM191C, GAGE12H, RGCC, INSL3, TUBB4B, GINS2, TGFB1I1, CDH2, MGMT, BGN, CCDC138, KIF21A, BCL2L14, PIERCE2, MROH8, SLC1A3, MAGEA1, MT-ND1, PPP3CC, UBLCP1, TMEM204, TSPAN15, DDX20, MT1M, COPRS, IGFBP5, TCP11, SPINK5, POU6F2, GLIPR1L1, CHEK2, NR6A1, PCNA, IFITM1, RAD51C, YBX2, CAGE1, FMO2, LNP1, CCP110, EMX1, KRT18, PRKCH, RASSF9, DNAAF3, MYOCD, HES1, TCP10L, CFAP95, HSPB6, DPH7, CFAP91, PDCL2, ENKUR, CCNA1, FSIP2, HMMR, DYDC1, SOHLH1, S100A11, TUBA1B, MRC1, MCM6, GSTM5, TPTE, UBE2N, EGR2, SYCE2, PDLIM3, SURF2, TEX12, ART5, CH25H, CXCL10, LACTB2, SMOC2, CENPE, RCSD1, DES, DUSP4, FAM229A, AK5, LDLR, POU2F2, NUDT14, UAP1, YY2, MAGEC1, FSD1, TAMALIN, C18orf63, HRH2, SMC4, RPS5, NACA2, EEF2, CBL, AKIRIN1, CEP19, PAGE2B, LRRC32, H2AZ1, TDRD5, RAN, SOX17, TRAF3, DNAAF1, CIMIP6, BLVRA, GADD45A, MS4A6A, HLA-A, DEFB123, PSORS1C1, CD36, PLD4, SERPINA3, NEURL1B, CXCL1, HBQ1, UTP18, SYCE1, NUSAP1, SH2B2, RND1, ETS1, DYNLT2B, SFRP4, UBE2C, CCDC112, CNTN4, VAMP8, PVALB, MNDA, MS4A1, NME5, OSM, LRR1, RP1, HLA-DRB1, ELAVL2, UCHL1, MYC, HOMEZ, CDT1, SPI1, ZPBP, MYCT1, EREG, KIT, FANK1, EEF1A2, FATE1, PARD3, MX1, NUF2, CD48, MAGEA4, TCF3, LEMD1, CYTIP, EDNRB, SPRY1, GPM6B, CYTH4, FCGBP, CXCL16, SETD3, SNCG, PSMB9, HCLS1, IQCE, TRAPPC2L, PCCB, SFRP1, ANKRD31, MFAP5, AP1S2, CAPN3, FOS, MLLT10, SLC2A5, SPACDR, ARHGAP11A, HEY1, COTL1, DHFR, CCDC158, SPATA12, IER3, NEK2, GGT5, MAFA, ALPL, APLP1, RIBC2, DBI, SERINC2, ADAM18, GADD45G, DNAJC5B, CD7, DHRS2, PSMD6, DBF4, RGMA, PDCD2, PLEKHO1, TIE1, NR4A1, PABPC3, FCGR3A, FBXO47, CDK11B, ZC3H11D, FAM110D, MYG1, TYMS, CCL4L2, MND1, NHLH2, KIAA1210, CHGA, RHOB, SMC1B, ZMYND12, ADAM28, TNFAIP3, DCUN1D1, SPOCD1, UTF1, DMRTC2, LYZ, ESCO2, METRN, ASRGL1, PDGFRB, WNT3, SETD9, LDB2, ID4, RPS2, MYOC, ST6GAL1, RASGRP2, FHL3, CRYBA2, PLAC8, ETV7, MDH1B, GUCY1A2, PEG10, SH3BGRL3, PRSS21, BBLN, DUSP1, NCAM1, MIF4GD, OSR2, PFN4, RANBP1, ASPM, ANKRD20A1, SRSF12, TBPL1, CCM2L, ITLN1, PAIP2B, TSPAN7, TUBB4A, GTF3A, C11orf65, TRH, CALCRL, NOC4L, TRIM13, CCL21, PTTG1, FAM13C, GIMAP4, YRDC, CHI3L2, KLF6, PARP1, SPARC, VTN, SYCP3, COX7A2, SNAPC2, TRIM71, ACTRT3, ARHGDIB, WT1, GPX4, NLRP3, APLNR, OLR1, PSIP1, MGP, EPPIN, HBA1, KLF4, ARID3B, SPTBN1, PROX1, SSUH2, USP44, KDR, MYL6B, RBP4, ANP32B, SPESP1, MAGEA3, KIF23, ZBBX, DCLK3, MEIOB, PKP3, VSIG1, NLRP1, NTRK3, F3, GTF2A2, RAB6B, SPECC1, NCAPH, NEBL, RRAD, TDRD6, DPPA2, GCC2, LBH, MT1G, SCML1, HAGH, SMAD1, CCDC146, NPB, PFN3, SASH1, MAP7D2, GULP1, EGR4, BEX1, CYB5R2, AFAP1L1, TNFAIP8, XAF1, ZFP36L1, ST6GALNAC1, CDH19, TIMP3, TUBB3, HBA2, FOSB, MT1E, PABPC4, RIOK1, HTRA1, RUNX1, FBLN5, TLN2, RBM44, PCSK2, RALY, GJC1, IFI27, CCDC181, RBMS3, GDF15, NKX6-2, CCL3, FSCN3, PDK4, SYCE3, PAGE1, ZFP36, CCDC89, DCDC2, ROR2, FABP4, TOP1MT, ELN, KCNJ8, RPS12, MEAF6, CTXN1, HAUS8, TAF9, PHLDA1, TYSND1, POSTN, CAMK4, POU3F1, NRP1, SCN9A, THAP1, ASAP1, TAF12, VEGFC, SRM, KTN1, PLP1, MAP7D3, TCF15, CD44, MORC1, CENPW, CCDC136, ZWINT, SPMIP8, ENPEP, MRO, PRAME, CKAP2L, TOPAZ1, RNF141, TBXAS1, PROK1, SCN7A, COBL, CTSH, PPM1J, FOXD1, MSR1, AKAP3, TGFBR2, CTHRC1, SPATA18, RAB3IP, SPAG8, AQP5, SPATS2, ANKRD7, RDX, PLAC8L1, ADAD2, GPR183, TROAP, RPL39L, GLUL, KRT17, CCT8, SOX11, SCCPDH, PIERCE1, SPAG5, ELSPBP1, MOV10L1, KCNV2, HCST, TTK, RMI2, PI16, MT1A, CD34, ARPC1B, NPW, CXCL3, DLL3, HOXB5, SIGLEC10, KIF11, CCNH, SLPI, LITAF, SLC25A33, TEX15, TPD52L1, PODXL2, BCL6B, POTEI, CDC25A, ALKBH7, YEATS4, ERBB3, ATF3, FBXW7, FMN1, TUBG1, CCL5, ELAVL3, C6, TRMT6, ESAM, FILIP1, PPP6R1, SORBS2, NBL1, NANOS2, MAD2L1, SLCO6A1, TSGA10, SMC3, TNFSF10, TGM2, ADAD1, TSSK3, CXCL2, CPVL, MRPL34, PDLIM1, PMAIP1, CCNI, ARHGAP9, GARIN1B, THBS4, IMPA2, AKAP12, DMRTB1, LAMTOR5, RASAL2, PKN1, ISLR, TCEAL5, ADAMTS6, TFPI, SOX9, ICAM2, CST9L, DCN, C1orf162, CIB2, CENPK, ZNF563, KCNMB1, KCNN3, SPOCK2, PREX2, GOLGA8S, CPM, DDX25, RAMP1, CNTNAP2, PRR5, RPL10, IFITM2, THY1, HSPA1A, CD93, NHERF2, CFD, LGALS2, KANK3, CENPH, CNKSR3, COL4A1, CBLN4, DEPDC1, LCA5L, GFRA3, DCAF13, DYNC1LI1, TSPYL6, CLEC10A, APOA1, MATN2, CD79A, PLVAP, ACE2, LYPD6, PON3, DNAI2, TKTL2, IFIT2, NEFM, IGF2BP2, CIB1, AMZ2, RUNDC3B, PHF8, CD163, PLAUR, AREG, SFR1, ALDH1A3, P2RY13, PPP1R42, C5AR1, IFI30, BEND4, GCNT2, TDRD1, CDA, SYCP2, SOCS2, EIF5, HMGN5, PTGS2, MT-ND3, PCDH17, INCA1, MYO1B, SH2D3C, FAM8A1, RNFT1, WFDC2, TMC7, SPAG1, DYNLT2, SULT2A1, DKKL1, DNAI3, ODF2, TMSB4X, NRGN, TSACC, PPP1R1C, LBR, RNF32, SHE, SLFN5, CDC34, YPEL1, SLC9B1, RAC3, TNNC1, EQTN, TDO2, SPINT2, GGH, SOD3, BNIP3, IL3RA, APLN, JUNB, GARIN5A, SDAD1, PTPRB, CLDN12, VWF, LMO4, FCN3, PTCH1, RAB41, FUZ, DUSP5, ARHGAP29, NT5DC2, TESC, CRISPLD2, CBY2, MSX1, ACTN1, EYA2, PPIL6, CD86, COL3A1, CCDC3, ADIRF, CYBA, GPRC5A, CREM, KIF15, ANGPT2, EPB41L5, B2M, RNASE6, IGF2BP1, DNAI1, NEXN, CYP2F1, CHD5, CRLF1, DYNLRB2, ITGB4, KIF20B, FAM25G, MPZ, CEP55, STRN4, SAP25, OIP5, CDCA5, PXDNL, TMEM31, MBNL3, TAF7L, FNDC4, ECM1, HOXB8, RGS10, CCDC169, CLIC3, PDGFB, PKMYT1, BIRC3, MLKL, SOD2, ESM1, CT55, APOE, DPPA4, ZNF428, SLC2A14, TMEM225, CCL14, ENTPD1, LIN28B, NR5A2, PRRX2, EFNB2, FOXS1, S100A9, TFF3, ZCWPW1, CTNNA2, C3, TUBA3C, CCDC73, GBP1, FHL1, SELE, MAGEA6, MYL9, SMARCB1, ANKRD18A, PTPRM, EN1, CSE1L, INSL6, H4C3, CT47A6, ACR, GALNS, PABPC1, PSMB8, FBXO25, STING1, RNF114, LMOD1, SERPINE1, CD3D, MAEL, DNAAF8, EFCAB10, MS4A4A, SEMA3G, CLEC7A, PTP4A3, RASL11A, SLC16A9, COL1A1, MRPL36, BTG2, IGSF10, USP18, STEAP4, SYNGR4, MIIP, WFDC1, TXNIP, DPT, ESX1, LDHC, FAM228A, CFAP96, CBX3, ANKRD36, DLL4, SSX3, CIAPIN1, LUM, DNASE1L3, NPNT, KDM4D, FSTL3, CRIPTO, MAGEA11, DYNC2I2, G2E3, FCGRT, CRYAB, STC1, PGAM2, SLC18A2, TAC1, ENG, COL6A3, EPHX1, VSIG4, DIRAS3, BCL2A1, TCL1A, HSPA4, SNAPC1, CXCL12, KLF2, TTN, COX8C, ANXA11, RABIF, ARHGEF33, PROCA1, SAC3D1, PROK2, ARL4C, TGFBI, PCDH10, FHL2, HYAL2, SPON2, IRF2BPL, FKBP6, TLE1, GNG11, CLDN5, MDK, GALNT15, USP2, C3AR1, DUSP22, G0S2, TTC39A, SUPT5H, VCX, PHYHIPL, CNTRL, ALDH1A2, DLX5, CHIC2, FAM9C, IGFBP6, GMFG, YBX3, GPR85, FCGR2B, PHOSPHO1, PCYT2, GATA2, OAZ3, TOMM34, TIGD4, NPTX2, HSPA5, FCGR2A, CEBPD, PENK, IL32, NCS1, MMP2, DPCD, MRPS23, MSC, CRIP1, MAGEA12, ICAM1, RGS5, POLR1B, MT2A, MKI67, HLA-DQA1, POLRMT, DND1, RNF17, TKTL1, LYPLA1, ROBO4, LCN6, AK4, STK31, ACOT7, RBM46, FAM81B, SHANK3, COL4A2, CATSPER3, RNASE1, PRSS23, AGMO, RPS19, MORN5, DPY19L2, NFKBIB, SSNA1, KIF9, H1-3, COL6A2, BAIAP2L1, PSMG2, NKAPL, CD1C, ITGA1, CWC15, PHLDA2, NCAPG, RAD51AP2, BST2, RCN2, TTC29, EHD4, ENTREP1, APOL3, PHOX2A, STXBP6, SH3RF2, RAC2, APOO, DOCK8, SFMBT1, SPA17, WDR64, GPR146, ZBTB43, HSD11B1, MSLN, GTSF1, KLF5, SERP2, CHAF1A, LNX1, DERL3, RRAGD, CETN3, AGRP, ATP1B3, H2AC12, PODXL, BMP2, ERICH2, HSPA1B, BEND2, SLC2A3, CLXN, COL15A1, GPX3, FAM229B, CCDC117, HOXB3, TTLL1, KHDRBS3, SSX2IP, CT47B1, CCL26, SDC2, HOXB2, AMH, C11orf96, CLOCK, ISL1, GPR34, SPC25, SERPINA1, AGBL5, HSPA8, TIMP1, NR4A3, CD8A, RAP1GDS1, NES, NRXN1, DYSF, EGR3, C11orf71, IL10RA, ABCB1, RPGRIP1, MFSD2A, TCEAL6, EPCAM, FCER1G, TBX2, GCNT1, ITGB2, DDX4, TMEM232, PRC1, TMEM100, PRH1, PPP1R36, SP100, RGS1, SOCS3, LUZP4, UXS1, GBP4, S100A4, LSM4, CAV1, CD37, SPATA6, SULF1, TUBA3E, C19orf33, CENPU, LRRC73, FAM178B, GOT1, FOXL2, IFITM3, MFAP4, KPNA5, PCSK1N, NOTCH4, HSPB1, CDC20, IL18, AEBP1, APOD, CYP26B1, REG3G, FAM167B, S100B, LIN7B, ZNF222, FRZB, PGF, LIG1, GMNN, NDRG3, FBLN2, BTNL9, TPM1, VCAN, CHD7, GABRB3, ARHGAP31, ASB9, C1orf56, TM4SF1, NAE1, CLEC12A, IL4I1, H1-2, NENF, TOP2A, CSTA, TYMP, CNN1, CST6, CHST13, ENHO, HLA-DRA, ADAM15, IER2, PLCH1, SEMA3D, IGFN1, DGAT2, LY6H, PIH1D2, APOBEC3A, VAMP5, ANKRD62, XYLT2, HLA-DQB1, NUP93, HLA-E, MNS1, SOCS1, CYP1B1, ACAP1, FAM9A, INHBB, FABP3, CXCL14, LRRC55, GPIHBP1, GLB1L, TDRD9, GSTA1, INMT, RBMXL2, C20orf144, PPM1G, CRISP2, ENPP2, PRND, PDIA4, CENPF, BUB1, POU5F2, RGS4, ID3, RABGGTA, SMTN, HSPA2, E2F1, MAFB, SNX10, HIGD1B, CDKN1A, NANOS3, SMARCA4, KCTD12, APOC1, HORMAD1, BFSP1, FST, CCT2, LRRIQ1, SCARA5, TSHZ2, DNAAF11, SCRG1, S1PR1, ITM2A, SMKR1, FTL, TPRG1, CD52, RASD1, AQP1, H1-1, COX6B2, SAMD11, XKR4, CDKN2D, ARL4A, MYH11, PSMD14, NASP, HPCA, HP, TFDP3, DNAAF6, FAM107A, MCUR1, BOP1, CCDC74B, EVI2A, RBM24, IFI16, GLIPR1, GTSE1, SPATA17, KDM5B, FCER1A, S100A1, FPR1, DRG1, SCD, HMGB2, SPRR2F, NR2F2, HOXD9, ACTL8, ZNF165, ADAMTS9, ATP1A2, LEPR, CD69, MAGEB18, ABCC4, DAW1, TAGLN, DMC1, SLC25A31, SLN, COX4I2, IRF8, NOTUM, SMAGP, LGALS9, CCND1, TMTC4, FCN1, EBF1, SRRT, PNLDC1, ATOH8, RPL26L1, LMO2, LAPTM5, TEX30, LAMB1, C19orf84, SMS, EPAS1, BBS5, CD247, TBX1, BRD7, RBPMS2, CDCA7L, C1QBP, KLRD1, NEDD4L, C1orf105, IGFBP7, GNAL, SLCO2A1, MT1X, TCF4, ODC1, STMN1, CCNB1, CCDC172, IFIT1, SYT1, OARD1, MEOX1, CLPB, CITED2, CCDC34, LSM6, UNG, OTUD6A, PDXK, WDR45B, CDK17, MAP7, FOXC2, TRAP1, LIFR, HHEX, SERPINA5, ANXA3, GAL, MCM7, SUN3, PLEK, MGLL, NRIP3, RNF138, TACC3, TMSB15A, SLAMF7, CCNO, GMPS, HLA-F, CD300LG, MLF1, UBA2, CYP17A1, C2CD4B, ACE, LRRC46, FGF7, ODAD2, SECISBP2, TSPAN2, ITGA8, GLIPR1L2, EGFLAM, ZNF846, ETS2, DTD1, HENMT1, ASPN, MECOM, PAFAH1B3, SPINK2, INSR, PLAC9, RPN2, MAGEB2, LEF1, IGF1, FTCD, CFAP107, RAD9B, PLAT, EMILIN1, METTL5, THBS1, IGFBP2, FKBP8, KCNA5, HMGA1, BAIAP2, PRDM1, ARHGDIG, SPP1, PLK2, IRX2, PRKAG2, C7, DNAJC15, MGST2, PTN, ITLN2, LGALS3, APH1B, FMR1NB, RASGEF1A, NR4A2, MAGEC2, MUC12, DNAJB6, LRG1, PCOLCE2, TBX22, RGS16, GIMAP5, CSF1R, CSRP2, CMTM2, TNNT1, HDAC2, OXCT2, UBE2T, THBD, CTSC, AURKA, SPATA4, SLCO2B1, HOPX, ANKRD30A, HSP90AA1, AMN1, NPIPB4, MCRS1, PPP1R7, C8orf88, FOXR1, SRPX, C1QA, TNFRSF12A, HSPH1, EFNA1, CLGN, REEP1, NCF2, GPR65, CDCA2, RASEF, CD14, PNMA5, CD74, LCP1, PTPRC, GALNT3, ACTG2, AARD, ITGB6, OVOL1, CCL4, NAA20, BAG6, C16orf86, ADRM1, SLBP, ANKRD18B, DUSP2, DHCR24, ARRDC4, HYLS1, SLC7A5, FOLR2, PFDN2, ATP6V1E2, CDC6, MTPN, RPSA, CX3CR1, ELK3, IGSF6, SPO11, RAE1, GABRA2, ACOT13, SPMIP6, CLSPN, ID1, MYH3, HES6, NRG1, INHBA, TREM2, CDH5, IGLON5, SACK1D, BAALC, FKBP4, VAV3, ISG15, CALD1, H2AC1, LYLDT1, DEFB119, FGL2, FLNA, EVI2B, KLHL35, SPATA24, NNMT, HSF5, IFIT3, TEX101, F8, LRWD1, ADAMTS1, FABP5, NTRK2, TMEM247, HLA-DQA2, IL1R2, LTB, ANKRD36C, C1orf146, ZBTB16, CYP11A1, BMPR1B, GIMAP7, H3-5, EPB41L3, OLFML3, MCM3, NRN1, SCT, FAM43A, AHNAK, TRIM36, CDH18, KIF3A, PTOV1, PLA2G2A, IFI44L, SPAG17, TPM2, CORO1A, TSC22D1, SSBP2, CD53, BRCA1, EMP1, C1QC, PPP1R27, GSN, CTPS1, JARID2, PALM3, CCDC63, ID2, KCNQ2, CLNK, GAD2, GNG2, IGFBP3, ITGA10, DNAI4, CDKN1C, DLK1, LHX6, MTCH2, ST8SIA6, DAZL, FANCI, LPIN2, GKAP1, NFIB, LY86, VIM, CHPT1, SOX18, CTSV, FGF9, APOLD1, CSF2RA, LHX9, SYPL1, RAMP2, CDKN3, AURKB, KRT13, AZU1, DHRS9, HLX, SOX30, H2BC11, IL7R, RGS2, TMEM45A, SOD1, HSPA4L, FGFR3, SPATA22, POTEC, CDKL2, CTSS, NRP2, CD68, CYYR1, ZNF503, UNC13C, CKS2, PSMF1, HOXB9, MAPT, ZC3H14, ARMC12, SIGIRR, RBP1, PRPS2, CHST1, PTRHD1, SYCN, ALOX5AP, HSPA6, DLX6, DLGAP5, MGST1, IL1B, USP11, DMRT1, MORN2, KCNJ2, JAG1, UBE2S, HLA-B, MIS18BP1, PDGFRA, UBE2E2, UTRN, DNAJC1, PELP1, SSMEM1, GAGE2A, GPR137, CYBB, GIMAP1, COX7A2L, SERPINF1, RRM2, STOM, ZNF703, TSKS, FIP1L1, CCDC80, C5orf47, HSD17B6, IL1R1, ALDH1A1, LRRIQ3, MAL2, ADAMTS5, IQGAP2, CD1E, IL33, ANKRD30BL, HES4, ACSL6, ADCY4, HLA-C, NEIL2, DPEP3, CAPN11, PLIN5, CLEC14A, CALB2, C15orf61, SPACA1, PHF7, TPX2, KPNA2, FBXO7, BIRC5, DOCK9, GLRX3, HOXA7, SYCP1, DLC1, C9orf40, HPGD, IFT74, BRAP, FLT1, SDF2L1, HLA-DPB1, IGFBP4, OLIG1, SMC2, AKR1C3, LRP8, IGF2, BZW1, C12orf60, PLK1, ALKBH5, PSMD2, KRABD1, SLIT3, CTCFL, KATNA1, C6orf52, USP1, CDCA8, NOTCH3, LTBP4, CCL2, CD83, ARHGEF15, L1TD1, ZNF331, HDGFL1, MYLK, FAM9B, CRIP2, APBA2, NFKBIA, DACH1, PCDHB5, FAM216A, LRRC8A, PAGE5, TFAP2A, DYRK3, EXOSC9, KIF2C, DCAF4L1, INO80C, CCDC106, HMGB3, ANKRD37, PSTPIP1, LRRCC1, MFHAS1, BNC1, XRCC6, SLC25A19, VCX3B, EFEMP1, RBP7, CCR1, STAR, CDCA3, NKX2-5, OLAH, HOXB4, CDC45, PCP2, RFX4, PTPRE, BRDT, ADGB, LDHA, CFAP210, IZUMO4, RPL10L, ANGPTL1, SPARCL1, ASCL1, GYPC, DRC2, TJP3, TGFBR3, PIWIL2, MYH7, TSPAN33, EIF5AL1, ROPN1L, GPC3, DNAJA4, PRPH, DCAF4L2, TM4SF18, POLR2J, VCX2, FCGR1A, TEK, CCDC110, C1S, BCCIP, MSL3, ABCC9, TCFL5, NDUFAF6, IGDCC3, HSF2, CETN1, EGFL7, HERC5, CAV2, SAT1, NMU, VCAM1, CPEB1, ADM5, ATAD2, CLU, RSPO3, JUN, BCAM, MYBL2, PTGDS, NFKBIZ, COXFA4L3, CTNND2, FBXO43, AP3D1, GAGE1, NUAK1, SRGN, FAIM2, PBK, HLA-DRB5, AKR1B1, CENPA, RBPMS, LYVE1, MTX2, RHOXF1, TSC22D3, BARX1, THYN1, BHLHE40, RARS1, HVCN1, CAPN6, SERPINI1, RAMP3, TDRD12, TEX22, DIAPH3, DDX43, SPACA3, ART3, SELP, PDE4B, TMEM88, MMRN2, CHGB, COX7B2, EID3, LY6K, MED4, ACRBP, CDK1, OXT, INHA, ISOC2, H2AJ, HJURP, EGR1, TNFRSF4, COXFA4L2, CLEC2B, ASNS, PCDH9, PRELP, MYT1L, S100A6, KLF11, SGK1, PASD1, AURKC, MAGEA10, GADD45B, CCT5, TYROBP, KLB, LAYN, MCAM, RBBP8, ASZ1, CCDC42, CLDND2, TFDP2, HSPG2, SQLE, SSTR1, ANXA1, VRK1, ZNF596, TRIML1, ACTA2, HLA-DMA, PRIM1, CABYR, ADAM32, CALCOCO2, MIA, FGFBP2, VMO1, UPK3B, MS4A7, LRRC34, HOXC9, NPIPB7, BUB1B, SPATS2L, ZFP36L2, PDE2A, KCNE4, ZMYND10, ANAPC15, DNALI1, TNNT3, ANXA2, CA4, C1QB, GAGE13, LSP1, ERG, CCDC144A, A2M, C1R, SPATA33, SSRP1, SPDYA, HHIP, TK1, AIF1, TBX3, CHODL, PALMD, DUSP6, SLC25A1, CXCR4, NUTM1, AKAP19, GIMAP6, PSMG1, PDCD5, CILP, STK32C, TM7SF2, PIK3R3, SYNE2, IMPACT, GFRA1, SNAP29, ZMYND19, GJA4, HLA-DPA1, LHCGR, NEK3, HOXB7, RGS14, DCAF12, SAMD4A, SNX14, OOEP, EMP2, CCNB2, RSPH9, LST1, COL1A2, DTNB, FN1
Column: media-6.xlsx-SPG_1-gene; media-6.xlsx-SPG_2-gene; media-6.xlsx-Leydig_1-gene; media-6.xlsx-Leydig_2-gene; media-6.xlsx-Myoid_1-gene; and 7 more

Paper: PMC10996503
